Paper: PMC5226616
Source: Rummagene, which extracts columns of genes from supplementary tables. Genes are given as human symbols even where the study used another organism, and not in the table's order.

Column: oncotarget-07-50719.nxml--Gene_symbol
Caption: Knockdown of SETD2 induces a complete absence of H3K36me3 without disturbing the levels of H3K36me**1**  Overview of currently known H3K36me3 readers and their interacting domainsBRPF1/2DNMT3A/BGLYR1HDGFIWS1MORF4L1MSH6MTF2MSL3MUM1NSD1PHF1/19PSIP1SPT16HWHSC1/L1ZMYND11
Genes (10): GLYR1, HDGF, IWS1, MORF4L1, MSH6, MSL3, MTF2, NSD1, PSIP1, ZMYND11
